Gene lists read by software from the paper's tables and supplementary files (Rummagene). Names were converted to human gene symbols, whatever the organism studied; row order is not kept.

Genes (473): OR1M1 RANBP3L MYH9 FTO DNAJC15 NEDD4 SIPA1L3 UTRN CBX8 ZNF217 ICA1 RELL1 LASP1 GNE EPS8L3 SLC25A47 DPYD ADCY9 SBNO2 PADI1 TMC1 CUX1 SLC6A6 SLC25A45 SPON1 PITPNM2 BAIAP2 RRM2 PLCG2 YAP1 GLDC TMSB10 TM4SF4 AKR1B1 RXFP1 MNT SSH2 ACTN4 PRKAG2 LBH MB21D2 IGF2BP2 SDR42E1 PTK2 BIN1 DYNC2I2 TCIM BTBD16 ZNF395 ZFP36L2 FTH1 FRMD4A SLF2 ITPK1 ARHGEF12 NHSL3 KCTD1 KCNJ16 H3-5 LGALS3BP DUSP1 RHOF FOLR1 ABCC4 KCNK5 TOX3 ELF3 SAMD8 CTTNBP2 LIPG ZNF486 CHRNB3 CUL2 JADE1 TMOD1 SPTBN1 TERF2 HS6ST1 LGALS7B WNT7A MOK GLIS3 OPHN1 RAI14 CBLB RTL10 SORCS2 ZBED2 CRIM1 PIM3 RFK CDK17 WHAMM NR2C1 LAMA3 PLS3 B4GALT5 MLLT10 CLDN16 CD200 SNRPE PLXNB2 RNF216 MTHFD1L ZHX2 ABTB1 KCNS1 DARS1 SLC14A2 RREB1 GADD45G PTPRJ SERINC5 RPS3 PYGL MYO18A PDLIM1 DAPK1 DST LAMC1 HSPG2 KAZN SAP30BP PCSK5 SPIRE1 CCDC12 MAL2 TPD52 NDRG1 RHPN2 FGFBP1 RMI2 KCTD4 UXS1 MPRIP VAV3 PDGFB SMURF2 WLS ZFP36L1 TNS3 SCIN NEK6 ARHGEF2 NOS1 MITF TKT SPRY2 IER2 LETM2 PNMA2 SPTLC2 RNF185 SHROOM3 PYGB TNFRSF11B NFAT5 AICDA LAD1 SULT2B1 ASAP2 SCAMP2 THEM4 ARHGEF10L ADAMTS16 KIF3C FGF18 RTKN2 ITCH PPIC GJC1 ZHX3 SLC16A12 CYP1B1 SLC3A1 TRIB1 NFIC CEP44 SEMA3D LPIN3 ARSJ LIMK2 EGFR ERBB4 HECTD1 PIM1 NRIP1 SLC2A1 ZNF83 MRPL33 ARHGEF28 ABHD3 SHB PTPN14 DOT1L MALSU1 SNORC RAB11FIP1 CARD10 GAB2 RNF144B CDKN2AIP AGPS NUAK2 EXT1 XBP1 COL4A2 ERFE DENND2A MAL TSC22D3 ADCY5 HNF1B PML ZDHHC7 AFF1 RTN4 PDXK RASSF10 FIGN TFPI MBP ABCC1 OGT ABCC3 UBE2K ADGRF1 TNS4 SEMA4B SH3BGRL3 PXN LITAF EYA3 FAM180A NAGLU KNOP1 MYOF LSM3 DRC10 SRGAP1 GDA LRATD2 PARP11 LPIN2 ANKRD2 LIMS1 CCDC34 ANXA2 PSAP TPD52L1 CYP8B1 TRIO LMNA PARD6B PTPA NCALD PDS5A PXDN TGM2 NTMT1 NCF2 HIVEP3 CCDC198 RFX2 KCNIP1 ALG10B MKNK2 ARF6 BTC NHLRC3 ABTB2 STON2 ANKRD33B OTUB1 GLS SOX13 DBN1 FASN NUDT6 MAPK1IP1L ZP3 BCL10 NCOR2 MCU LAMC2 PTBP1 BICD1 LIPC SMIM18 DUSP6 TNFSF9 FXYD4 AP4S1 ARHGAP23 GHSR TGM3 IER5 HEXB ANXA4 ITGB1 AMFR FXYD2 EHF MYBBP1A EDN2 HAAO PDGFC PPTC7 ATP11A KLHL38 IL1R1 RAD51B KLF6 ANXA1 SALL1 ZBTB10 SPRY1 DCLK2 TMIGD1 SLC34A2 VAV2 PHLDB1 SLC9A1 EEIG1 MMP24OS PLB1 TMEM170B RRAS2 SLC8A1 PTP4A2 KRT80 WNT7B GADD45A SEPTIN9 FOXD4L5 GNAI1 FZD2 SMAD3 SLC20A2 UPK3B SPNS2 ANXA5 DYNC1H1 CACNA2D3 CAV2 LRRFIP1 FZD4 NIBAN2 GPAT3 SMAD6 MECOM PSPH SMOX BMF F11R MAP3K12 MFHAS1 HMHB1 TSPAN14 CAPZA2 PHLDA3 BDNF RHOD RIPK4 WWC1 TRIB3 CSGALNACT1 SPIDR BBS12 RAI1 RXRA CLINT1 RUSC2 CXCR4 EEA1 CLSTN1 FBXO33 CELSR1 ZNF608 C12orf75 FMNL2 NCOA3 ECE1 FNDC3B CLIC4 PRODH RBBP8 FBXL5 DIP2B SLC7A11 ANK1 ANXA3 MTSS2 PLXND1 DEPTOR NEDD9 RAB17 HSPB1 AHDC1 NRP1 TGFBR2 WNT2B ACTR3 MYEOV GAREM1 AP2A2 BTBD10 SPOCK2 KLF5 CUEDC1 PNOC NFKBIZ NAA20 CNKSR3 ANXA9 FLNB MPZL1 DDIT4 ICE1 PLEKHG3 ANAPC4 ALDH8A1 SFTA2 MSR1 DUSP26 GLIS2 PARD3 AKAP13 FAAP20 CHST3 LMOD3 C10orf105 SESN3 TEX44 ARHGAP35 KRT24 MAP3K14 MYBPH SLC25A51 FBXW10B SEMA6B MACF1 CYB5R3 VGLL4 FGD4 ZMIZ1 PISD MAP3K1 LGSN SLC22A2 HMOX1 UBE2H CXCL8 DUSP5 PPP1R15B BICRA ANKRD46 MYO1E FADS3 SOX17 FZD7 PHACTR4 GPX4 AKR1C1 SACK1C PTPN3 MET EPHA2 S100G SPP2 ARHGAP27 CHST7 SEC14L1
Column: ADVS-10-2304638-s002.xlsx-Table_S1_SEs_of_endome_OC-Nearest_Ensembl
Caption: including 1651 in HGSOC, 1038 in OCCC, and 744 in OEC (Figure 1B; Table **S1**)  Supporting Information  Click here for additional data file

Genes (477): H3-5 CSGALNACT1 BDNF NAA20 RTL10 OR1M1 AHDC1 ERFE PLEKHG3 C10orf105 PRKAG2 MAL2 XBP1 FOLR1 ADGRF1 ZP3 PHACTR4 SCIN PDLIM1 MTSS2 RFX2 SALL1 SAP30BP GPX4 UBE2H S100G PCSK5 TNS3 TERF2 LIPC DRC10 ABTB2 ATP11A LMOD3 BTBD10 SMAD3 SH3BGRL3 DNAJC15 MYBPH LBH SBNO2 CLINT1 UTRN ELF3 PRRC2B WLS BAIAP2 FTO HECTD1 RNF185 FZD7 BIN1 PTPA FBXL5 GLIS3 ADAMTS16 RAB11FIP1 RXRA EEIG1 BCL10 MTHFD1L GDA SLC25A45 SLC8A1 WNT7A PTPRJ SEMA6B LGSN MPZL1 ARF6 LIMK2 TMIGD1 CYP1B1 MYOF SESN3 MBP SNORC ANKRD46 CAV2 HEXB GNAI1 SCAMP2 RRM2 TRIB3 RASSF10 ASAP2 DIP2B WNT7B ZNF83 MMP24OS HMOX1 ZNF217 KLF6 LGALS3BP NDRG1 PARP11 MOK BMF ANXA4 MYO1E DST HS6ST1 PSAP BICD1 PML RTN4 TGM2 FAM180A MECOM SULT2B1 MAP3K14 PSPH PTBP1 TKT AKAP13 NEDD4 OPHN1 TEX44 CHRNB3 RFK FZD4 ANXA5 ABTB1 GADD45G SPIDR SLC3A1 RAI14 CBX8 ACTN4 PITPNM2 ARSJ DOT1L SPP2 KCNIP1 DUSP1 NUAK2 ARHGAP27 PLCG2 SIPA1L3 TRIB1 KCTD4 AP2A2 LAMC2 NCALD AP4S1 CCDC34 TRIO LASP1 PTPN14 CEP44 KCNS1 PPIC PRODH TPD52 SLC25A47 AKR1B1 PARD3 CYP8B1 MAL FGF18 DEPTOR TPD52L1 SLC2A1 EXT1 PDXK SMAD6 TCIM MFHAS1 AMFR DYNC1H1 ANKRD33B ABCC4 CCDC198 COL4A2 MCU SLC6A6 VAV2 RELL1 IL1R1 FIGN MRPL33 SRGAP1 CYB5R3 CLDN16 SERINC5 PLS3 TGFBR2 FGFBP1 RMI2 KRT24 DUSP26 KLF5 NTMT1 LRRFIP1 PISD SLF2 NAGLU HSPB1 SPTLC2 FBXW10B GNE FXYD2 LMNA PLXND1 PHLDA3 SPON1 SEC14L1 GAB2 KNOP1 HNF1B FCGBP MACF1 EPHA2 SFTA2 FOXD4L5 RNF216 MYH9 CLIC4 LAMC1 GLS RXFP1 MLLT10 KLHL38 YAP1 CUL2 ACTR3 PLXNB2 B4GALT5 KRT80 FGD4 CUX1 NRP1 GLDC UPK3B UBE2K SPNS2 SDR42E1 NEK6 TM4SF4 RNF144B PLB1 AGPS SPRY2 PADI1 ZHX3 RIPK4 ANXA1 PDGFB SAMD8 EDN2 CDKN2AIP ZBED2 MNT SLC14A2 LGALS7B CACNA2D3 EEA1 ABCC1 PDS5A ARHGAP35 NHSL3 NRIP1 ADCY5 LETM2 LRATD2 TNFRSF11B ITPK1 ZMIZ1 PNMA2 BTBD16 WNT2B DENND2A WHAMM LAMA3 LPIN2 IER2 NCF2 ZNF608 PIM3 CBLB VAV3 KCTD1 RUSC2 ZNF395 PTK2 MYO18A MSR1 ANK1 RHOF ARHGAP23 SPTBN1 CAPZA2 FRMD4A TMSB10 TNS4 SMIM18 BBS12 ANXA2 PNOC CD200 SORCS2 GJC1 RHPN2 MALSU1 FASN CRIM1 FBXO33 TOX3 NR2C1 CELSR1 DBN1 CUEDC1 NOS1 OTUB1 MITF AFF1 PYGL SEPTIN9 EGFR ZHX2 RBBP8 ADCY9 SSH2 PDGFC DDIT4 CHST7 KAZN MAPK1IP1L KCNJ16 DPYD SMURF2 DAPK1 RAI1 TNFSF9 ICE1 PYGB MYBBP1A CDK17 SMOX TMC1 LPIN3 MAP3K1 ARHGEF10L MET GAREM1 STON2 HSPG2 ERBB4 EYA3 SLC20A2 ITCH RHOD MAP3K12 TMOD1 PTP4A2 BTC RANBP3L GPAT3 ECE1 THEM4 ALDH8A1 CNKSR3 PPP1R15B F11R ITGB1 RPS3 ZBTB10 PARD6B ABHD3 ANXA9 FNDC3B RAB17 ZFP36L1 VGLL4 C12orf75 CTTNBP2 NEDD9 MPRIP DARS1 NHLRC3 SEMA3D ARHGEF2 IER5 ARHGEF28 GADD45A AKR1C1 GHSR WWC1 LIPG PXN TSC22D3 MYEOV FLNB CCDC12 CXCL8 SOX17 SHB HAAO NFAT5 FXYD4 HIVEP3 NCOA3 CARD10 NFKBIZ FZD2 BICRA SNRPE NIBAN2 SMIM38 IGF2BP2 SPIRE1 SLC7A11 JADE1 DUSP5 FTH1 ANKRD2 ALG10B SHROOM3 LIMS1 SLC9A1 RREB1 ZNF486 SPDYE10 ANAPC4 OGT ANXA3 SLC16A12 PXDN MB21D2 CLSTN1 NCOR2 FADS3 HMHB1 RRAS2 TMEM170B EHF KIF3C ZDHHC7 MKNK2 AICDA SPRY1 SLC22A2 CHST3 LSM3 FMNL2 KCNK5 SLC34A2 TSPAN14 LITAF SACK1C ICA1 PTPN3 ARHGEF12 PIM1 NUDT6 EPS8L3 TGM3 UXS1 PHLDB1 ABCC3 SLC25A51 DUSP6 SPOCK2 DYNC2I2 CXCR4 NFIC LAD1 RTKN2 ZFP36L2 RAD51B SEMA4B DCLK2 TFPI GLIS2 FAAP20 PPTC7 SOX13
Column: ADVS-10-2304638-s002.xlsx-Table_S1_SEs_of_endome_OC-Gene_Name
Caption: including 1651 in HGSOC, 1038 in OCCC, and 744 in OEC (Figure 1B; Table **S1**)  Supporting Information  Click here for additional data file

Genes (63): FOXN2 ETV6 SSH2 CREB3L1 DEK NPAS2 AHDC1 BMAL1 FOS SOX17 ETV4 NFE2L3 NFIX NFIC ZNF217 RUNX2 FOXA1 ONECUT2 UBE2K HMGA1 PAX8 ZNF431 PLXNA2 ELF3 ZNF462 ZFP36 PBX3 GLIS2 ZBTB10 CUL2 TP63 TRERF1 AFF3 RARA ZBED2 CREB5 HNF1B NR2F2 GLI2 RUNX1 KLF2 MECOM SMAD3 MLXIP MET FOSL1 TRPS1 JUN RARB ID3 RCOR1 RXRA KLF5 ZBTB4 XBP1 ZNF395 ATF5 HES1 FOXL1 HOXB3 BHLHE41 NCOA3 HIF1A
Column: ADVS-10-2304638-s002.xlsx-Table_S2-Gene
Caption: including 1651 in HGSOC, 1038 in OCCC, and 744 in OEC (Figure 1B; Table **S1**)  Supporting Information  Click here for additional data file

Genes (1856): ALDH1A3 PDE8A COPZ2 ETV2 MED29 ATG12 IBA57 CCDC137 POLR1D BLM C6orf47 METTL4 NPL HNRNPA0 MACROD2 OXSR1 C9orf78 MRPL38 C19orf67 ZNF850 WDR43 FBH1 VAV2 RTTN SH2D6 NUCKS1 RPRD1B GOT1 CCNF TPRG1L CCT3 RCN3 GPR137 RPUSD1 CYRIB NSMCE2 CCDC86 H2AX GINS1 DENND1B EFTUD2 TMUB1 FXYD3 NLE1 ZFP62 ZNF367 AK8 SKA2 DRAP1 UBE2S IRS2 MEF2A TUBGCP6 ARNT2 SIRT2 PPDPF VAT1 LYRM4 SLC25A42 ZNF419 ARHGDIA PGAP2 VIPR1 PARG GLRX5 KCTD5 SLC29A2 NUDCD1 CD164 FLT3LG GZF1 ATP8A2 FEM1A VPS4B THAP8 DDX52 PHF7 AP3M2 DRC12 B3GALT6 POP4 SNRNP70 NECTIN2 PARD6B ZNF260 CAMSAP1 ZNF654 ARMC7 RAD1 CSNK1D TMEM65 LMAN2 DLX4 MAF1 CFAP68 ZNF383 BHLHE40 CGGBP1 RASA2 C2orf42 GLOD4 DDX5 CCNE2 NECTIN1 FOSB URB2 ATG4B INTS15 USP1 TRIM25 TRMT61B MBOAT7 KCNK7 TSC1 CDCA7 PELP1 SRSF11 FASTKD5 CCDC18 KPTN PIAS3 NFKBIZ TIMM23B LRRC45 NELFB EYA1 DDX51 EXOSC5 TMEM250 PNMT FKBP10 CHAMP1 DPF1 RAB3IP QRICH1 SMARCC1 LHX2 CEMIP C8orf82 PCIF1 ZNF829 ENTPD8 AZI2 BCKDHA AXL STK4 REEP6 ZNF687 CNFN VGLL4 PRPF40A SNRPA1 HEXIM2 DNAAF9 CTU2 TPD52 RPS26 PRCC LSR USP20 RGS9BP BOD1 SLC25A25 GYS1 PPP2R1A OGFOD3 CDC40 RAB11FIP1 XKR9 TSHZ2 STK24 DHCR7 CEP112 DENND3 CNPY4 ZCWPW1 CLDND1 NKTR SLC22A15 ANKRD27 FOXRED1 CYTH2 DYRK1A DSTN GADD45A ZNF181 PSMD12 GMPPB EPRS1 WDR47 NOC4L CPQ TOR1AIP1 SLC38A12 STK11 MYL12A TLCD1 YWHAQ COPS7A LRRC3C CHEK2 SLC25A10 ZFAND2A CRBN SCN11A SARM1 ALYREF PLCB1 TSACC UPF3A BAIAP2 ZNF592 GBP2 DNMT3B CEP76 PKN2 TPD52L2 CWC15 ANKRD13B CDK1 AHCY SPC25 MRPL12 TOMM40 NFIA ACSS1 AP4B1 VPS51 SUPT20H CDC42BPB PGP HDAC4 PIMREG ZNHIT3 SCYL3 LINS1 HGH1 NCOA6 CDC23 COMMD1 SLC4A1AP IDH3B USP3 FUT1 PHPT1 RGS19 FLOT2 HSPH1 TCFL5 NUP98 ACAP3 EFNA1 CHMP4B ZNF8 BROX CHD1L NCOA5 CEND1 RANBP1 NUDCD2 TSNAXIP1 SMARCD2 HNRNPC LANCL2 AGBL4 NDUFAF6 LAD1 CLVS1 RPS27L MED24 RPS17 FASN KCTD9 JARID2 IMMT WFDC3 PIDD1 ABHD2 ALKBH7 SUPT4H1 PCLAF ZNF707 SEC31A FBXL19 UBE2D2 IFRD2 MTHFSD ZNF544 FBXO43 ZMYM2 MYO15B PSMD11 TCF3 ADCK5 ZNF573 DERL1 TMEM11 PIGU TSEN34 UBXN8 ENDOV TPR C17orf67 CNST ZNF7 NDC80 RYR1 KIF15 RASEF DCAF7 SHARPIN HSD11B1L SPATA1 UBE3B CENPN KHSRP ATRN CCDC51 MTBP AKAP1 ZNF688 RNF126 SDF2L1 POLI MCM8 C8orf33 TDRKH PRADC1 SETD1A RABAC1 COA8 IFT20 DTNB ANAPC13 LENG1 HINT2 ACTG1 KIFC1 ZNF274 FOXK2 RALGDS DIDO1 ERBB2 HM13 SLC25A38 TLCD4-RWDD3 FBXL20 COPS8 CALM3 CCDC47 ZNF146 KCTD21 BCL3 TPRN TMEM44 CTNNBL1 AK2 UNK SNX5 MBTD1 RCE1 NTAN1 RPL27 LMTK3 CLPTM1 H2AZ2 ATP5PD TOMM6 TET3 EIF3D PANK2 COPE JAG1 RASIP1 RFX1 MRC2 DSTYK SNRPD2 AFMID DNAAF19 RRM1 ASB7 ZMYM5 ZFAND6 SLC20A2 MAP3K12 WHAMM TTC16 SAMD4B ZDHHC23 OPA1 GPATCH8 MEGF6 RNF103 SIPA1L2 RAB11FIP4 THAP9 GPANK1 FSCN2 HDGFL2 PEX10 MNT ZBTB11 EXD3 LYSMD2 RCOR3 NDOR1 DGCR8 RNF141 NR6A1 MRPS2 MORF4L1 CDK11B PSMD3 RNF123 RAB40C BRPF1 PEF1 KLF3 SPRED1 NUDT8 NFATC4 FLVCR1 XRCC3 TG KTI12 FEM1B TMEM41A THUMPD1 LARS1 CCL2 SYMPK MPP2 SPTAN1 STXBP3 EVI5L NFKBIB TIMP2 MCM4 LSM14B DESI2 SLC39A1 BRD8 ATG4C HNRNPL CDCA4 FAF1 SUZ12 ZNF749 SLBP POGLUT2 CDH22 DIAPH3 NSMF SLC33A2 ISY1 TOP6BL STX3 HAS2 MFSD11 NRBP2 GNB5 ZBTB32 CRYZL1 RAB40B ZNF335 LRRC8B PLD6 MRPL3 ATP5MC1 PREPL MROH1 EMP3 STT3A CEP131 CFAP61 SLC25A39 EIF2B4 CDCA3 ATRIP EDC3 EME1 SNRPA INTS14 COMMD6 NUDCD3 EHD2 MPV17L2 PRKCA ELMO2 CHRM3 REXO4 MIF4GD SPHK2 KDM4D GFUS MEGF9 ASXL1 UBAP2 ZNF773 PARS2 FOXA3 DNAAF3 NPDC1 RRAS ZKSCAN5 RAP2B CELSR3 TPRKB COMMD5 SAP30BP SSH3 PRMT1 KRTAP2-4 ENSA ELK4 AZIN1 ZSWIM9 VPS28 ZDHHC14 AOPEP KAT7 AP2A1 YWHAB TRIAP1 KCNC3 SWT1 FANCI MRGBP SS18L1 CNOT7 RPL18 HSPB6 MANF SDE2 ZNF575 ATF3 SOS1 TNFAIP1 COPRS EXOC3L1 PANK4 ZC3H4 SP6 TGM2 ZNF710 SEL1L2 CLTRN ZNF565 HEG1 TBC1D17 HNRNPUL2 PSMA7 PSMB3 EEF1D DCUN1D4 SUCLG1 MTRFR IKBKB CEACAM7 LRSAM1 ZNF284 ATXN1L PROSER3 ZNF595 TANC2 HIP1 CEP57 JUNB XAB2 CLTC POLR3D TRAF4 MPL PMVK TMEM187 ZNF550 ZNF793 TOP1MT VPS37C ALDOA CNNM2 RRP15 MOV10 HYLS1 AKT1S1 B3GAT3 USP39 GDF6 BICD2 AHCYL1 DNAAF8 CACNG8 GNG5 ZNF180 RABL3 RBM38 ZNF329 ARHGAP4 HCFC1 CC2D1B MTERF3 SLC16A6 DNAI4 ITSN2 LMLN KIF13B ARK2N OPRL1 ANP32B CFH GRK6 YWHAZ MMP16 CARD19 FBXO33 KLHL25 FBXO5 GUK1 THRAP3 AURKA WNT9A NPLOC4 PPP1R14B PTPRT FBXO45 EPS8L2 STRADA ARFGEF1 HAGH NRG1 LMNA WDPCP ZNF837 CNOT1 EFNA3 MYBL1 PYCR3 MYO5A SLC35E2B HGS CAPN15 PIP5KL1 TMEM237 AAGAB ZWILCH PAK4 MRPL27 SETMAR ZNF701 MRPL21 ACAP2 SPAST TBC1D10C SPSB3 AP2S1 MRPS34 POLD1 KLHL6 QTGAL TBCD SLC25A22 GTF3C2 ZNF774 ENOX2 TMCO5A FASTK PNPO TNNI3K VPS26B GATC CRTAP CA1 TEPSIN FBXW2 MAN2C1 OXNAD1 RFX2 CDC42BPG RBM15B FBXL13 CDC6 BLTP2 MRPL24 PPP1CA TRAPPC6A MST1 PUF60 RNF34 WDR45B TRMT1L CACNA1B ZNF689 MRPL40 ZNF337 DENND1A SPAG17 ASB6 ZER1 STK40 SMG7 LIN9 MRPS22 ACTMAP AKAP8 FOSL1 EPS8L1 CAMKMT GDI1 PIANP MAGI3 SPIN1 MRPL48 ACAD9 TMEM179B ZNF446 SIRT7 RAB11A AKAP8L PEX13 SH3GL3 ARHGAP33 WIPI1 FNDC8 UBC SDF4 S100A16 PSMD2 ANP32A RAP2A BRD9 MTMR4 LYPD5 CEBPA TACC2 NUTF2 ZNFX1 MRPS7 GLI4 STIP1 ANK1 NCAPD2 AP4M1 ODR4 ZNF76 CORO2A ASAP1 SUSD1 ERF TRMT2A SYT5 GTF3C5 EIF2D PRKCD RBM15 PRC1 APEH BAHCC1 PARL CCDC61 GRB7 AXIN2 TSEN54 MCRIP2 BIRC5 CFL1 FSD2 ZNF787 CPPED1 RAB5B SRRM2 NUP85 CENPO MRPS28 PURB SNRPE IPO11 NAT9 ATP13A4 KIF18B SMARCE1 NARF EXTL2 PCSK4 TMEM59 TMEM60 SRPRA MAPKAP1 RGS5 NXT1 SECISBP2 THAP1 TMED5 DNAJB12 TSNARE1 EMC1 TICRR TOM1L1 TFPT NTNG1 FOXH1 CRTC2 SDCCAG8 UBP1 GID8 LTBP4 SP2 DET1 CFAP157 RHOD TMEM94 DDX31 MRPL51 ZNF461 ANXA4 ST6GALNAC3 ASPH NLK TIMM50 NRSN2 SSNA1 SRP68 ARHGEF16 CYP1B1 FAM217B FAAP100 RALYL ATP5PF MKI67 FEN1 CPAP PPM1B FDXR CIC ITPKC TAF5L LRCH4 RNF187 LLGL2 SASS6 TMSB10 GGH FBXW7 HEXIM1 NCOA2 CDCA5 SPTBN4 RPLP2 DYNLRB1 HYAL3 ATL3 DDX49 CCN5 WEE1 MRTO4 GSR SMCHD1 ZNF225 PHF5A KPNA3 UBE2M SMIM5 FANCD2 ZNF568 CDK11A MRPL13 ZC3H7A PLAA TM2D1 KDM3A MCM7 TBCB KIF20A ZBTB45 NR1H2 RNF139 CLK3 FPGS ZFP36L2 MAEA FUBP3 METTL13 DKC1 ZFAT ZNF83 BRDT RANGAP1 SUCO DENND6A TAF6L ZNF875 CDC20 KIFC2 GPR160 YIF1A PGAM5 IQGAP3 RPS7 PCNT TBC1D31 TLNRD1 NOSIP ZNF250 CHTF18 PLEKHH3 TTF1 ZNF302 SIN3A MED30 LRFN4 ZNF142 PLXNA1 ZSCAN22 GSPT1 ANAPC15 NAPB MSI2 HIRA HTATSF1 DDX42 COQ7 RNF43 DLGAP5 RUVBL1 ANKRD40 SMIM7 SFSWAP ZNF546 TIGD5 SNF8 CIMAP1D ZNF331 TRIM37 TUBA1C MPST SERBP1 PCSK6 MZT2B LPP NPRL2 TGFB1 PTPN11 CDC45 CEP170 PSME3 TOM1L2 TRAM2 PROX1 CHMP6 G6PD DSCC1 HEPACAM2 RPS6KB2 HMGB1 ARL6IP6 AP2B1 CSNK2B PAFAH1B1 CLIC1 C3orf18 WASF1 EFCAB14 ABCD1 YARS1 GOLGA7 DUS1L PRORP KRT19 SMAD2 MAP3K3 GTF3C4 PIERCE1 PBX3 DXO PRPSAP1 TMEM203 CTU1 HOOK2 SLC35E1 NCAPD3 DCXR IGHMBP2 NCDN ASF1B ZNF584 NFE2L1 NCBP1 HSPA8 MAMSTR MLST8 CPSF3 ENY2 STK35 ZNF574 RPL6 C1orf159 BCAS4 CRLF3 ZNF140 SEC11A IKBKG TPX2 TMTC4 ANAPC11 EFCAB13 ZNF696 PHF12 KLF10 KATNB1 PLAG1 NSFL1C PRKAB2 PSMB7 CSE1L POLQ SPTLC1 KIAA0319L KIAA1143 NCBP2AS2 ZNF384 BLVRB EZH1 OSGIN2 CENPP ZNF134 VPS35 SENP8 WHR1 PET117 SMAD3 C10orf143 RECQL5 RAD54L CTNNA1 PPP1R12C SLC35H1 PKM NMT1 PANX1 ZBTB5 GOLIM4 IZUMO4 E2F1 ATP6V1G2 WDR48 RPIA LRRC37A3 ZNF555 RAD51 PAN2 LRRC40 LIPT2 PDCD5 GGNBP2 RUNDC1 TMEM208 SELENOW ATXN7L3 PABPC1 PHF20 NEK2 HSCB GUSB DCAKD SLC35B1 NEK5 TMEM101 CLIP3 LRRC59 DGKE VCPIP1 LRRFIP2 APOM TRNT1 TCEA2 RTF2 SYNGR4 GPT CMSS1 PNPT1 ZNF623 DZANK1 KLHL21 B9D2 MYL11 VPS37A BANP EPOP VPS29 VIRMA NUF2 DEAF1 DNAJC7 PREX2 TST CDV3 WDR62 AAK1 CNOT3 DDX20 SLC2A8 PPWD1 ASPSCR1 RAB5C EHBP1L1 NOXA1 SSU72 NUBP2 SNX17 CDK8 TLN1 BBC3 SLC30A7 CCDC97 PCNA MAP3K14 KMT5B CCM2L PPFIA3 RRM2 OTX1 NDC1 ZNF235 KMT2A EIF2A ZFAND3 CCT7 MIMS2 TMEM160 AIRIM CRNKL1 DYNC2I2 CDK5RAP3 ARFRP1 POLR2I OVOL1 UBE2C RAD9B QSOX1 SLC35A3 DLGAP4 DCAF10 PPP1R37 ZGPAT KIF1B PTBP1 PLCB3 RNF223 SAE1 H3-3B KMT2B ZFYVE1 C1orf52 C8orf44-SGK3 UBFD1 LASP1 MAPRE1 MGME1 PTOV1 UNG PDPK1 LEUTX DHX30 TSPAN10 PEMT PPP1R13L C20orf204 TTC4 SRGAP2 HERC1 RAB5IF CHD7 SNX7 CIAO3 S100PBP STIL TTC9C TEDC1 FAAP24 HMGB2 TRMT6 CAPN2 NOP53 DRC9 IGK IER5L ZNF609 TBL3 IGSF9 ZNF628 TBC1D10B WDR82 FBXO22 ARMC10 ZNF133 SYNRG NAGLU LMNB2 JRK ALG11 LRRC14 MEF2D AAMP ACTL6A ROBO1 SH2B1 FAM76B SCPEP1 KIF24 CENPF TFB2M ZNF558 TBC1D13 ZCWPW2 MEPCE WNT9B CASKIN2 ANKRD16 TM2D3 AKTIP CBX8 IP6K1 ARRDC4 CYB561D2 ERP44 ZBTB3 OPA3 RBM42 SPAG9 ZNF512B SUFU RANBP10 EIF2B1 ITM2B CMC2 PLCB4 YPEL2 EIF1 RPS14 RAB2A TMEM147 GALNT15 ORMDL3 PRMT2IP VPS26C DEPDC1B NRDC PHF19 ZDHHC5 HNRNPUL1 EZH2 NME2 BCAP31 KCTD10 NEURL4 CCDC9 TPP2 PARP6 CFAP418 TOR1B RUMY1 FBXW11 XPO4 CSTF1 RALGAPA2 ASPDH MED20 BCAS3 ZNF524 USPL1 SLC35F5 ANKHD1-EIF4EBP3 FANCC CCDC57 CDCA2 ZNF473 CCNA2 CYC1 ELOC CDCA8 USP32 ARL16 BRIX1 BYSL TPM3 PDE4B BRIP1 CARD9 MMP15 UFD1 NTRK3 UTP18 PPIB ARMC5 RNASEH1 TSLIG2 PRKACA ZNRD2 C17orf75 NDUFAF8 TRIM41 KBTBD7 DOCK7 POLG GPAA1 RPL12 ZNF805 ALG2 ARHGAP19 PSENEN SLC34A3 ZBTB7B ZFYVE21 FDXACB1 AKT2 NCKIPSD C3orf38 DBP TOR2A LPA RAB22A EPN1 PDIA4 P3H4 INVS GALR2 VTI1A TLCD3B KIF14 FARS2 ALG14 ABL1 MPND CHSY1 CHCHD7 EGLN2 POLDIP2 XPO1 TINF2 MED13 MXD1 CDIN1 CCT4 VASP CWC25 SYCP2 HP1BP3 SERTAD1 HDAC10 MYO9A GATAD2A OGG1 PTPRA SLC33A1 CCDC82 TMEM230 LRIF1 C12orf75 GDAP1 PYGO2 FAM89B SACM1L KPNB1 CDH4 SLC25A19 C11orf68 EVPL SLC30A1 AP3D1 SERPINI1 TACO1 PTGES3L RRM2B MYPOP PLCH2 LZTS3 CENPW ATAD5 CELSR2 DDA1 ALK GSK3A TIPE1 PRMT6 ZFTRAF1 MIS12 RTKN NBPF1 PRPF31 SLC2A4RG BORA RPTOR U2AF2 DERL2 AGFG2 PEDS1 NDUFAF3 NEK8 IFT52 NKIRAS2 EFNA4 ANAPC2 ZNF16 CZIB MRPL58 OXLD1 CDC34 ESRP1 ZBTB37 TRIM28 MYL12B ANKS3 TMEM141 AP5S1 GCLM ERCC5 H3-3A PEAK1 THAP4 SKAP1 SPOUT1 IFT74 P4HB RHOC NUDT16 HSPA5 CKAP2L CENPT PSEN2 SCAPER RNPS1 TXNDC12 ZNF830 SLFN12 RPS19 TRIM59 FIBCD1 EFNB2 DPP3 ATAD2 SUGT1 ORC6 DNTTIP1 ZNF621 SMURF2 GAA PRMT3 PRKDC CNTNAP1 LAMTOR1 CDC16 LRRC28 ACTN3 JPT1 CHRAC1 IQCH TSC22D1 TEFM RNF166 ACP6 SNX16 ATP7B ZNF460 RPE TMEM150A SOCS5 ARHGAP35 NAPA NUFIP2 PPP6C HSPBP1 ATG5 TOP2A VRK3 OSBP SHC1 EARS2 CCNG2 YJU2 LRP5 YEATS2 SNX1 E2F8 SPATA2 NUDT19 ABCA5 C21orf58 SRC COX5A BIVM PSCA TAF6 KMT5C ALKBH6 MYH14 RAB11FIP5 PGAP3 ZNF580 GABPA XKR7 USP24 VMA12 ACOX1 ENTR1 WSB1 JOSD2 RCOR1 TEX15 WBP4 PAG1 ABCB8 PPP1R16A SNRPD3 TIMM13 CEP97 LNX2 APLP2 CNN3 CPSF1 PPP2R3C C1orf87 RNFT1 PCYT2 PLEC BLOC1S3 CTDNEP1 PDK2 PLCG1 DAZAP2 TMEM54 ECPAS NOX5 APLF ING1 GTF2H3 MICOS13 DDAH1 RALY ARHGAP39 CEP89 YTHDF1 EIF1AD GTF2E2 TONSL KIF16B RECQL4 DDAH2 ACTR5 SMIM19 CCDC124 MTDH LINC02210-CRHR1 SARAF IQCK U2AF1L4 CYBC1 CRTC3 CAPG ZNF304 RPL7 NME3 PDXP IGSF3 PIP4K2B TMEM143 POLR3F TMOD2 PAF1 ZNF606 ASIC2 SNX19 HHIPL1 CNOT4 DDX55 CA10 PHTF2 CEBPG TRMT13 DCP1A PICALM PPP2R3A XYLT2 GBE1 USP35 PUS10 VPS50 SRSF1 ZNF780B PNKD PLXNB1 ALPK3 COASY DYNC1LI1 KATNAL1 IRF3 SPSB2 GNRH2 BANF2 ZNF639 MYO19 ATF5 ZDHHC6 JTB FOXN2 GTF2E1 LBR DCLRE1B MRPS26 LIN37 LBX2 RNF19A NOL10 TXN ZZZ3 NDRG1 PMPCA TRIP13 UBE2I TMC4 LEKR1 SCAF1 PLPPR4 ZCCHC14 NCLN HDGFL3 MRM3 MIER1 SYNGR2 DTD1 CEP95 INIP KDM4B LMCD1 SLC24A1 SEMA4B TMEM38A ZNF594 CENPA HMG20A ZFPL1 CYB561D1 PRR11 PXMP4 SEC61B ITGB1BP1 FIZ1 SCNM1 TADA2A BTF3L4 CNPY2 RAB11B NUFIP1 TOM1 PDCD10 NBR1 SCHIP1 RNF13 BCS1L TRIB1 TTI1 COL20A1 AMZ2 RNF224 USF3 SLC16A5 ZNF17 POLR2K FAM117A ZKSCAN2 DNAH6 WASHC5 CIAO2A SMARCA4 MATCAP1 KNOP1 WASF2 NME1 PRICKLE4 ZDHHC24 TMEM52 SEC16A CEP126 CDK9 BCAN LIG1 NEGR1 C19orf12 DNLZ RNF122 KLC1 HES1 SMPD4 HEMK1 JUP ZNF143 TMEM131 DPY19L4 CYSRT1 RRBP1 INCENP CAMTA1 CDC14B CERCAM RUVBL2 CEP63 RHOT1 ISOC2 DOLPP1 DHRS13 CENPK ZNF343 NUP153 PC TK1 HOXB8 SLC39A13 ADPGK PRX ATP6AP1 TSTD2 RNASEH2C CDC25A PET100 MDH1 HNF4A GRB2 LAMC3 ELP5 HOMEZ MOB3A WDR53 HEXD TENT5C WDR5 SCRIB CDS2 CDK12 ZNF224 ACO2 ACACA ZNF567 SYP BCAT2 CDK2AP2 CALM2 POLR1G EXO1 TACSTD2 UBALD2 NUP62 DCTN4 CMPK1 RDH10 GRWD1 GET4 SPACA9 SOX12 LAMP1 ZMYND19 OSBPL2 SP1 AHCYL2 ZNF223 BANF1 ITSN1 AATF KMT2D KCNB2 SETD5 EIF2AK3 ZNF395 PNKP TUBB4B KIF23 AP3S1 CBL EPS15 MAP3K10 NUDT2 UBR5 MRPL4 BPTF DPH3 TRIM45 ADAMTS13 RHPN1 FBXO48 CSMD3 PNPLA7 UBE2Z MIEN1 SUPT7L FTSJ3 MYO1D MUS81 ARHGEF3 RAD18 LUC7L3 ADAMTS17 PUSL1 RBL1 QPCTL GUCD1 SEC22C ARPIN-AP3S2 NAIF1 ADPRS GGA1 PIGW FLCN NCBP2 GFPT1 GOLGA3 ZNF444 CDKN2D AIDA ACTR1A FAHD1 USP16 COQ8B PITPNM1 GPALPP1 CHEK1 MAP4K3 JRKL ZDHHC12 TARBP2 EME2 CCDC85C GMEB2 GGA3 USP5 LDAH LENG8 BAP1 ATXN2 MZT1 DAG1 FBXO24 CCDC90B PRPF6 SMYD2 ZNF761 ARHGEF1 HMMR SAMD10 BAG5 PDIA6 MPHOSPH9 BCL2L12 EEFSEC POC1A NOL8 SLC25A41 HASPIN ZNF417
Column: ADVS-10-2304638-s002.xlsx-Table_S5-Unnamed_9
Caption: including 1651 in HGSOC, 1038 in OCCC, and 744 in OEC (Figure 1B; Table **S1**)  Supporting Information  Click here for additional data file

Genes (208): MPDU1 SLFNL1 CEACAM5 PUDP HOXA2 MYB NEIL3 GEMIN2 TCAP DNA2 KRT13 ASRGL1 MCM2 LIMS4 SLC25A22 POLA2 GINS3 LGALS9B TMPO HS6ST2 HSD17B12 VILL ARTN LGALS9C ZNF768 PTBP3 H1-5 HELLS ATAD2 TBX6 DNAJC10 CDC45 AGR2 CDCA7 ORC1 CDC6 KLRB1 STH MMP10 STRIP2 ZNF488 GINS2 ALDH3A1 PRR22 TNNC1 SCG5 TCF19 PRAF2 MTBP MAL2 CEACAM6 BCL2A1 DNAJC19 LTC4S TEX46 LRRFIP2 METAP2 OR2B6 STX5 DDAH1 PANX2 DHFR AHNAK WRNIP1 TASOR CENPP ACP4 PANX3 C20orf144 H2BC13 BRI3BP KRT15 S100A4 FNDC8 MTHFD2 MTAP TYMS TSPAN3 S100A16 CHEK1 SCARB2 TUBA1B UCP2 ID1 ZNF367 SOX15 RMI2 RCN2 LOC105373989 CKAP5 MMP1 STRADB WASHC4 ABCB1 CHST11 C11orf91 PKMYT1 POFUT1 CHAF1B MEN1 APOLD1 UHRF1 TSN HAUS7 PRSS3 LBX2 AVPI1 C21orf58 NPNT MCM3 GPR137C MCM5 LMTK2 APOBEC3C FOXQ1 SLC30A6 SLC39A6 ASF1B KLF5 DLL3 PLAAT2 POLD1 TAP1 GSTM1 ZNF519 DBF4 CENPH SCCPDH BCAS2 TTPA SPATA25 WDR76 RAB40AL MMP28 DSCC1 IARS2 KLHL26 NUP58 RHPN2 SLAIN1 MCM8 GTF2H1 TFF1 PTPRCAP CLTC PREPL EXO1 APOBEC3G H2AC15 FHDC1 UNG LMAN2L PCGF6 CFAP20 NRGN E2F2 LENEP CENPE CDC7 SHMT2 CLSPN MYOT S100P FKBP5 MAGEA1 BRCA1 CDK2 NR2C2AP GPN3 FEN1 MZT1 DTL POLR3G VCX3A DHX16 QRFP FOS MCM4 CENPF CCDC74A XRCC2 SRRM5 E2F1 MCM6 RAD51 CCNE2 FAM111B STC2 RAB3B ARID3C TMED6 LRRC26 DHRS9 ISCA1 EVA1B H2AC11 TMEM106C LAMA3 NT5C2 CNKSR2 ZNF483 POLE2 CDT1 HAGHL NUP205 ARL2BP CTAG2 PPP2R3A
Column: ADVS-10-2304638-s002.xlsx-Table_S6-Table_S5_The_RNA-seq_of_KLF5_in_OVCA420_cells
Caption: including 1651 in HGSOC, 1038 in OCCC, and 744 in OEC (Figure 1B; Table **S1**)  Supporting Information  Click here for additional data file

Genes (207): DSCC1 PRSS3 GPN3 MCM8 ALDH3A1 METAP2 HOXA2 QRFP TNNC1 CDT1 PRAF2 MAL2 RAB40AL STRADB TSPAN3 MEN1 MTHFD2 NEIL3 EXO1 PREPL MMP1 H2BC13 MCM3 EVA1B TMEM106C CCNE2 PTBP3 LENEP CDC6 ZNF488 MMP10 C11orf91 SCG5 WRNIP1 KLHL26 APOBEC3G STC2 SLC30A6 ISCA1 WASHC4 NUP58 UCP2 NRGN LGALS9C RMI2 BRCA1 ARL2BP MAGEA1 DNA2 PANX3 HAGHL SOX15 FEN1 E2F2 TEX46 CDK2 CNKSR2 POLR3G C20orf144 CCDC74A DLL3 NUP205 TBX6 STX5 CHEK1 POLE2 KLF5 PUDP PCGF6 STRIP2 BCL2A1 ACP4 FHDC1 ARTN LMAN2L MCM2 BCAS2 PKMYT1 PPP2R3A PLAAT2 LTC4S SLC25A22 ZNF768 DNAJC19 TAP1 RAB3B TUBA1B SCCPDH GTF2H1 TMPO NR2C2AP DHFR TCF19 TYMS LRRC26 TFF1 TMED6 S100A16 HS6ST2 ORC1 LGALS9B NPNT DBF4 MPDU1 FKBP5 FAM111B SLAIN1 C21orf58 BRI3BP CKAP5 CLSPN H2AC15 FNDC8 H2AC11 TSN ARID3C DHRS9 CTAG2 CDC7 GINS2 CENPH CDCA7 SLC39A6 MTAP MCM5 MYOT KRT13 GEMIN2 GSTM1 MTBP CENPE S100A4 UNG KRT15 LMTK2 MCM6 HSD17B12 ABCB1 MZT1 LOC105373989 IARS2 SCARB2 POLA2 CHST11 STH CEACAM5 DNAJC10 PTPRCAP ZNF367 CHAF1B SRRM5 MCM4 CLTC AHNAK SPATA25 CEACAM6 HELLS MMP28 TCAP POLD1 S100P ASF1B CENPF DHX16 POFUT1 ATAD2 MYB ID1 ZNF519 RCN2 KLRB1 HAUS7 FOS ASRGL1 FOXQ1 RAD51 H1-5 AVPI1 SLFNL1 GPR137C LBX2 ZNF483 PANX2 PRR22 LRRFIP2 CDC45 APOBEC3C TTPA TASOR SHMT2 RHPN2 OR2B6 UHRF1 VCX3A VILL CENPP WDR76 DTL XRCC2 E2F1 AGR2 CFAP20 APOLD1 GINS3 NT5C2 LAMA3 DDAH1
Column: ADVS-10-2304638-s002.xlsx-Table_S6-Unnamed_6
Caption: including 1651 in HGSOC, 1038 in OCCC, and 744 in OEC (Figure 1B; Table **S1**)  Supporting Information  Click here for additional data file

Paper: PMC10625120 (part 2 of 2)
